Paper: PMC10158025
Source: Rummagene, which extracts columns of genes from supplementary tables. Genes are given as human symbols even where the study used another organism, and not in the table's order.

Column: ijbsv19p2081s6.xlsx-SupTable5-ZBTB20
Caption: Supplementary table 5  Click here for additional data file
Genes (392): COG1 TNFRSF14 RNF122 USP45 UNKL CEP68 MTF2 DCN ZNF689 SULT4A1 FLVCR1 ACKR5 TUBB2B DLST KLF6 SHBG HCST AAK1 CCDC125 FUT6 VPS4A LRRFIP1 MYBL2 BCAN E2F1 FJX1 NES PTX4 LDHAL6A PCSK5 TNFSF9 SPATA32 TMT1B RASD2 FAM20A RBBP8NL F12 LRRC8E GPR84 DTL KIF20A SP8 DLEC1 CD74 CERS5 ABHD13 COPG2 CLEC4A FCN1 OLFM1 NOMO3 LIMCH1 TEX19 RCN3 ALK VCX2 NT5DC2 AKAP9 ETV4 IVL LAMA4 CELF6 HAUS5 ZNF121 ADAMTS4 MLC1 RAET1L PCDHB9 TECPR1 ABCA9 TMEM198 PGA3 LIMK2 NPW TMEM186 ZNF91 RAB17 RHOV DHDH AP1G2 SORBS2 AP5B1 CACUL1 IMPACT GALNT6 CDS1 PLK3 LEPROT TLR3 CDC42SE1 UQCRHL FOSL2 PCDHB6 SLC15A3 LRRCC1 DLX2 MAGT1 OR2T33 CHST13 CFAP210 SGSM1 SLFN13 GCM1 LMOD3 HRK PAQR5 EVPL OR51S1 FGFR1 DNAH1 LDAF1 RPS9 MYH13 TNRC18 SLITRK5 SLC9A4 TAS2R39 POU6F1 RPTOR RHOQ RASEF AIM2 EFHD1 LGALS1 MYO3B MX2 ARHGAP9 MCOLN1 TRMT2B RASD1 CEP76 SRGAP1 ERGIC1 ZNF114 RORA TOP3A B4GALT2 NLRP3 SPANXN3 SEMA3E ZNF740 SHISA4 ANK2 CLMP LRRC71 NUTF2 WDHD1 ALMS1 ARHGAP15 APBB2 SSH1 ZNF275 FBXO9 CCDC80 SEPSECS HGSNAT PACRGL CDH6 ZNF714 PCDH17 RIMS4 GAPDH SBK1 DMD FTO RASGRP2 NDNF MYEF2 QTGAL MAP9 RWDD2B GSDMA ARK2C SNX12 SLITRK2 FKBP14 STRIP2 RHOBTB3 PDPK1 MIA KIAA0408 PITPNC1 SLC35E4 DNAJC3 TEKT1 STK16 WDR73 TCAF1 ZNF397 NBPF9 ERBB3 ARRDC1 EZH1 TEX261 KLC3 ATR ZC3H11A ZNF264 AP2B1 ANKRD1 VWA5A KSR2 KITLG CRHR2 ZDHHC14 IDI2 EEF1A2 FADS3 MLXIPL CPM FAM3C IPPK INSR ATP8B1 BRD3 KRT15 HBZ NRSN2 MFAP4 CRTC1 TRA2A DENND5B RAD54L2 REDIC1 EP300 PPIB XPNPEP3 PCYOX1 DST CLEC4E RNF166 RFX4 CREBRF STPG1 HES4 PKIB DZANK1 ADIPOQ ISG20 KCNH6 GAS1 OSBP2 OGN SPEF1 MMP11 ITGBL1 ZNF148 TMIE LRG1 XRCC2 ARMC9 BRSK2 MAP1B CGA RSAD2 IL1B FANCA CNP MLLT3 MEX3A B3GNT6 NEIL2 NIPAL1 PHKG1 LATS2 ZNF611 NR1D1 SYT17 INCENP RP2 GPR156 SZRD1 SLC5A12 HDAC5 PCDHB8 PSG5 RASAL2 FSTL4 USP40 HSPB8 PGM2L1 DSCC1 SLC27A2 SFXN2 VNN1 POLR1B HSPE1 COL8A1 ZNF503 TTC17 SLC43A1 PPID IP6K3 LRRC75A SLA ZNF483 FAM76A BBX SATB1 IFT172 ARHGAP35 POLQ IFNB1 SDR16C5 DDX20 XTBD1 ZNF827 NEXN SOX8 ATP9A UBN1 TNFRSF11A CRYAA GSTA4 MAP3K7CL RICTOR RNF215 KRT34 PRSS55 FOXC1 ZNF682 FICD PSG7 RTKN2 TSLIG3C NMNAT1 TMEM87B NBPF10 FCAR NMI LLGL1 ZNF69 ZBED2 GRAP NRN1 TRMT2A CFAP74 TREML1 MKX KRTAP19-7 PSG4 SMIM8 CDK5 CENPP SERPINC1 ZC3H7B GRIN2C TSPAN1 KCTD7 CRYAB SOAT2 NUDT4 PSMG3 TGFB3 SHROOM4 BCL2L11 BSPRY NFIC LOXL4 UAP1 MAPK8IP1 GM2A CCDC47 STK17A CP L2HGDH LCORL ENDOU LPCAT4 PABPC3 E2F8 ZNF432 TBC1D22B MCMDC2 PTAFR SLC67A2 SHOX2 GPRC5B PITPNB ACBD5 PCYOX1L COL9A2 PDGFA HAUS6 ZYG11B PIP5K1A HIP1R TRIM46 DAGLB SCIN PGF OR52N2
